Paper: PMC9886283 (part 4 of 238)
Gene lists read by software from the paper's tables and supplementary files (Rummagene). Names were converted to human gene symbols, whatever the organism studied; row order is not kept.

Column: Table1.XLSX-target_module_up_symbol-Unnamed_148
Caption: Click here for additional data file
Genes (2490): AAGAB AAK1 AASDHPPT AATF ABCA2 ABCA6 ABCA7 ABCC2 ABCC3 ABCC5 ABCD3 ABCE1 ABCG4 ABHD10 ABHD17B ABHD4 ABHD5 ABHD6 ABR ABTB2 ACAA1 ACAD10 ACAP2 ACBD3 ACOT9 ACOX2 ACP5 ACSBG1 ACSF2 ACTA2 ACTB ACTC1 ACTN1 ACTR1A ACVRL1 ADA2 ADAM10 ADAM11 ADAM30 ADAMTS1 ADAMTS3 ADAMTSL2 ADAR ADAT1 ADCY1 ADCY8 ADGRL4 ADH5 ADORA1 AFDN AFG3L2 AGFG1 AGL AGO3 AGR2 AHCY AHSA1 AIDA AK2 AK5 AKAP1 AKAP17A AKAP3 AKAP6 AKIP1 AKR1B1 AKT3 ALAS1 ALDH18A1 ALDH1A2 ALDH1L1 ALDH3B1 ALDH3B2 ALDH4A1 ALG8 ALOX12 AMBRA1 AMD1 AMFR AMMECR1 AMOT AMPD1 AMPD2 AMPH AMT ANAPC1 ANAPC13 ANGEL2 ANKFY1 ANKMY1 ANKRD12 ANKRD26 ANKRD46 ANKRD6 ANKS1A ANKZF1 ANO2 ANOS1 ANP32B ANP32E ANXA10 ANXA3 AOPEP AP1G2 AP1S2 AP3D1 AP4E1 AP5Z1 APAF1 APBB2 APBB3 APOBEC2 APOBR APOLD1 APRT AQR ARAP2 ARAP3 ARB2A ARCN1 ARFGEF1 ARFGEF2 ARFIP2 ARHGAP19 ARHGAP25 ARHGAP33 ARHGDIB ARHGEF10L ARHGEF15 ARHGEF5 ARHGEF7 ARIH2 ARL15 ARL4C ARL6IP5 ARMC1 ARMCX1 ARMCX2 ARMCX6 ARPC1B ARPC4 ARPP19 ARSF ART4 ASB1 ASB6 ASB8 ASGR1 ASH1L ASIC1 ASMTL ASNSD1 ATAD3A ATF7IP ATG13 ATG2B ATG7 ATIC ATN1 ATP10D ATP11B ATP13A1 ATP13A3 ATP1B2 ATP2C1 ATP5IF1 ATP5MC1 ATP5MC2 ATP5PB ATP6AP1 ATP6V0D1 ATP6V0E1 ATP6V1B2 ATP6V1C1 ATP6V1E1 ATP9A ATR ATRNL1 ATXN7 AUH AUP1 AURKAIP1 AUTS2 AVEN AXIN1 B3GALT4 B3GNT3 B4GAT1 BAG2 BAG6 BAMBI BANF1 BANK1 BARD1 BATF BAX BAZ1A BAZ2B BBIP1 BCAN BCAP29 BCL7B BCORL1 BDNF BECN1 BEST1 BET1L BGN BICDL1 BIRC3 BLCAP BLMH BLTP3B BLVRA BLVRB BMERB1 BMI1 BNC1 BNIP3 BORCS6 BRAP BRCA1 BRD7 BRD8 BRWD1 BSN BTBD1 BTD BUB3 BUD23 BZW1 BZW2 C10orf95 C11orf24 C14orf93 C1RL C1S C1orf50 C2CD2 C2CD2L C2CD3 C2orf68 C3AR1 C4BPA CA10 CA11 CA6 CAB39 CAB39L CABP1 CACNA1C CACNA1H CACNB4 CACNG2 CACYBP CAD CADM1 CADM4 CADPS2 CALB1 CALCOCO1 CALM3 CALML3 CALY CAMK1D CAMK2N1 CAMK4 CAMKK2 CAMKV CAMTA2 CANT1 CAPG CAPN10 CAPN11 CAPN5 CAPNS1 CAPZA1 CARD14 CARD9 CARF CASC3 CASK CASP1 CASP2 CASP7 CASQ1 CBFA2T2 CBFA2T3 CBR1 CBX7 CCDC134 CCDC170 CCDC177 CCDC57 CCDC59 CCDC68 CCDC69 CCL18 CCL2 CCL8 CCNC CCND1 CCNE1 CCNF CCNG2 CCNH CCNJL CCP110 CCR2 CCR4 CCRL2 CCS CCT2 CCT4 CCT7 CCT8 CD164 CD1D CD200 CD248 CD2AP CD300A CD320 CD33 CD7 CD74 CD81 CD84 CD93 CDADC1 CDC123 CDC23 CDC37 CDC37L1 CDC42 CDC42BPA CDC42EP4 CDCA3 CDCA4 CDH13 CDH15 CDH2 CDH22 CDH3 CDH9 CDHR1 CDIP1 CDK1 CDK11A CDK13 CDK18 CDK19 CDKL1 CDKL3 CDKN1A CDKN3 CDON CDR2 CDV3 CEBPD CELF3 CELSR1 CELSR2 CEMIP2 CEND1 CENPA CENPQ CEP131 CEP164 CEP170 CEP250 CEP295 CEP55 CEP63 CEP68 CEP70 CEP85 CEP97 CERK CERS4 CERT1 CES1 CFAP74 CFB CFDP1 CGGBP1 CGREF1 CHD4 CHD5 CHD8 CHEK1 CHEK2 CHMP2A CHMP2B CHMP7 CHN1 CHPF CHRNB1 CIAO2B CIAPIN1 CIC CKAP5 CLCN2 CLCN6 CLDN11 CLEC10A CLEC16A CLEC1A CLEC2B CLEC7A CLIC1 CLIP4 CLK4 CLN3 CLN5 CLPX CLTCL1 CLUH CMA1 CMC2 CNIH4 CNNM2 CNNM4 CNOT4 CNOT9 CNP CNPY3 CNR2 COA1 COBLL1 COL6A2 COL6A3 COL9A1 COLEC12 COMMD8 COMP COPB1 COPB2 COQ10B CORO2B COX15 COX5A COX6B1 COX7A1 CPED1 CPNE6 CPSF4 CPVL CRBN CRCP CREB3 CRHR1 CRIP1 CRIP2 CRKL CROCC CRYBG3 CRYL1 CSDC2 CSF1 CSGALNACT1 CSGALNACT2 CSNK1A1 CSNK1D CSNK1G1 CSNK1G3 CSPG4 CSRNP2 CSTA CTBP1 CTDP1 CTDSP2 CTH CTLA4 CTNND2 CTNS CTR9 CTSB CTSF CTSK CTSS CTTN CUL4B CUTC CUX2 CWH43 CXADR CXCL3 CXCL5 CXCL8 CXCR4 CXCR6 CYB561 CYB5R4 CYC1 CYP26B1 CYP46A1 CYP51A1 CYRIB CYTH1 CYTH2 CYTH4 DAG1 DAGLA DALRD3 DAP DARS1 DBF4 DBF4B DBN1 DCAF1 DCAF16 DCAF17 DCHS1 DCPH1 DCTD DCTN1 DCTN6 DCUN1D2 DCUN1D4 DDB2 DDIT4 DDR1 DDT DDX11 DDX18 DDX24 DDX25 DDX31 DDX39A DDX3Y DDX42 DDX56 DECR1 DELE1 DENND1C DENND2D DENND4A DENND4B DENR DFFB DGCR8 DGKA DGKG DGUOK DHCR7 DHDDS DHRS1 DHTKD1 DHX15 DHX29 DHX30 DHX57 DICER1 DIMT1 DIP2C DIPK2B DIRAS2 DKK1 DKK2 DLEC1 DLGAP1 DLGAP5 DLK2 DMAC2L DNA2 DNAI2 DNAJA2 DNAJB1 DNAJB2 DNAJB6 DNAJC1 DNAJC11 DNAJC15 DNAJC28 DNAJC7 DNAJC9 DNASE1L1 DNMT3A DOCK2 DONSON DPF1 DPP8 DRAP1 DSC1 DSTN DTL DTYMK DUSP12 DUSP5 DXO DYM DYNC1I2 DYNC1LI1 DYNLT3 DYRK1B DYRK3 DZANK1 E2F2 E4F1 EAPP EBNA1BP2 EBP ECD ECHDC3 ECI2 EDC3 EDF1 EDN1 EDRF1 EED EEF1D EFCAB11 EFCC1 EFEMP1 EFHD2 EFL1 EFNA5 EFR3B EGF EGFL6 EGFR EGLN1 EGLN3 EGR1 EIF2AK1 EIF2AK3 EIF2B1 EIF2B2 EIF2B4 EIF2S1 EIF3B EIF3G EIF3I EIF4A3 EIF4EBP2 EIF4G1 EIF4G3 ELAVL3 ELF5 ELK1 ELL2 ELMO3 ELOA ELSPBP1 EMC1 EMC2 EMC3 EMC6 EML3 ENPP1 ENPP4 ENSA ENTR1 ENTREP2 EPB41L4A EPB41L5 EPCAM EPHA4 EPHB2 EPHX1 EPHX2 EPS15L1 ERAL1 ERLIN1 ERO1A ERO1B ERP29 ESM1 ESPL1 ESR1 ESR2 ESRP1 ESRP2 ETFB ETHE1 ETV6 ETV7 EVI2A EXOC2 EXOSC4 EXOSC8 EXPH5 EXT2 EYA3 EZH2 FA2H FABP7 FADD FAIM FAM107A FAM110D FAM174C FAM20B FAM216A FAM32A FANCI FAS FASN FASTK FAT2 FBXL12 FBXO41 FBXW7 FCGRT FCRL2 FDFT1 FDPS FDX1 FEZF2 FGF13 FGFBP1 FGFR2 FGFR4 FGGY FIS1 FKBP10 FKBP2 FKBP3 FLCN FLRT2 FLT1 FMO1 FMO2 FMO4 FMOD FMR1 FNBP1L FNDC3B FOLR3 FOXG1 FOXK2 FOXO4 FPR3 FRAT2 FRS2 FRY FSD1 FTL FUBP1 FUT1 FUT3 FYN FZD1 FZD9 G3BP2 G6PC3 GAB1 GAB2 GABARAPL2 GABBR2 GABRA1 GABRA3 GABRA4 GABRB1 GAD2 GAK GAL3ST4 GALE GALNT6 GANAB GAP43 GAR1 GAS2L1 GATAD1 GATB GCNT1 GDAP1L1 GDAP2 GDPD2 GDPD5 GEMIN2 GET3 GFOD1 GGCT GHITM GHR GID8 GIGYF2 GIN1 GINS1 GIPC2 GJA5 GLA GLB1 GLDC GLG1 GLI2 GLRB GLRX3 GLRX5 GLT8D1 GLT8D2 GLUL GM2A GMDS GMEB2 GMNN GNA15 GNAS GNB5 GNG13 GNG3 GNPDA1 GOLPH3 GOLPH3L GPATCH8 GPI GPLD1 GPM6B GPR107 GPR137 GPR143 GPR157 GPR161 GPR176 GPR19 GPR3 GPR37L1 GPR63 GPR85 GPRASP1 GPRASP3 GPRC5A GPRIN2 GRAMD1C GRB10 GRB2 GRB7 GRHL2 GRIA3 GRIK1 GRIN1 GRIN2C GRM1 GRM5 GRN GRSF1 GSK3A GSK3B GSTA1 GSTM5 GSTO1 GSTZ1 GTF2H5 GTF3A GTF3C3 GTPBP1 GTPBP4 GTSE1 GUCY1B1 GUSB GYS1 GYS2 H1-3 H2AC18 H2AC25 H2AC6 H2AC8 H2AJ H2BC21 H2BC5 H2BC9 HACD1 HACD2 HADHA HAGH HAUS6 HAX1 HBP1 HCCS HCK HCN2 HDAC1 HDAC4 HDDC2 HDLBP HECA HELLS HERC2 HERC4 HERPUD1 HES2 HGD HIBCH HIF3A HIGD2A HIRA HJURP HK1 HLA-B HLA-C HLA-DMB HLA-DQB2 HMGN2 HNRNPD HNRNPR HNRNPU HNRNPUL1 HOMER2 HOOK2 HOPX HOXA10 HOXA2 HOXA3 HOXA6 HOXC5 HOXC6 HP HPGDS HPN HPS1 HRK HROB HS2ST1 HS6ST1 HSD11B2 HSD17B12 HSP90AA1 HSPA12A HSPA14 HSPA4 HSPA6 HSPB1 HSPB3 HTATIP2 HTT HUS1 HYAL1 HYAL4 IARS1 IBTK ICAM3 ICAM5 ICE2 ICOSLG IDE IDS IER5 IFFO1 IFI27 IFI35 IFI6 IFIH1 IFIT1 IFIT5 IFT25 IFT52 IFT70A IFT74 IGBP1 IGFBP4 IGFBP5 IGHMBP2 IGSF6 IK IKBKB IKBKE IKZF2 IL10 IL10RB IL11 IL13RA1 IL15 IL17B IL17RA IL1B IL1R2 IL1RAP IL1RAPL1 IL22RA1 IL23A IL6ST IL7 ILK ILKAP ILRUN IMP3 IMPA1 IMPA2 IMPDH1 ING3 INPP1 INPP4B INPP5D INPP5J INSIG1 INTS1 IPO5 IQCB1 IQCE IQSEC3 IRAG2 IRAK3 IRAK4 IRF4 IRF9 IRS1 ISCA1 ISCU ISG15 ITGA1 ITGA2 ITGA3 ITGA8 ITGB3BP ITGB7 ITPKA ITPKC ITPR3 ITSN2 IVD JAG2 JAK2 JARID2 JCAD JMJD4 JPH2 JPT1 JTB JUP KANK2 KAT6B KATNIP KCNA1 KCNAB1 KCNC1 KCNH2 KCNH6 KCNIP1 KCNIP2 KCNJ10 KCNJ3 KCNJ9 KCNK15 KCNMB4 KCNN3 KCNV1 KCTD15 KCTD17 KDM1A KDM2A KDM4C KDM5A KDM5B KDM5C KDM6B KDR KERA KHDRBS1 KHDRBS2 KHDRBS3 KHNYN KIAA0040 KIAA0319L KIAA0513 KIAA0753 KIAA1549L KIDINS220 KIF11 KIF13B KIF14 KIF15 KIF3C KIF5C KIRREL1 KITLG KLC2 KLF13 KLF8 KLHDC8A KLHL18 KLHL29 KLHL4 KLK10 KMO KMT2B KNL1 KNOP1 KPNA1 KPNA3 KPNB1 KRR1 KRT16 KRT32 KRT6B KRT76 KRT9 KYNU L3MBTL1 LAGE3 LAIR1 LAMB1 LAMB4 LAMC1 LAMP1 LAMP2 LAMTOR2 LARP1 LARP6 LARS2 LBR LCMT2 LCOR LEMD3 LEP LEPROT LFNG LGMN LHX2 LIF LIG1 LILRB3 LIN7A LIPE LLGL1 LMBR1L LMNB1 LMOD1 LONP1 LONRF3 LOX LPAR3 LPL LRBA LRFN3 LRIG2 LRP10 LRP5 LRPAP1 LRRC1 LRRC2 LRRC20 LRRC32 LRRC41 LRRC59 LRRK1 LRRTM4 LSM3 LSM8 LTBP3 LTBP4 LTF LY6G5C LY6G6C LY6H LYRM4 LYZ LZTR1 MACIR MAD2L1 MAD2L1BP MADD MAFG MAGOHB MAK16 MAL MALT1 MAMLD1 MAN2B1 MANBA MANEA MAP1LC3B MAP2K3 MAP2K5 MAP3K13 MAP3K4 MAP3K5 MAP3K7 MAP3K9 MAP4K3 MAPK14 MAPK8 MAPK8IP1 MAPK8IP2 MAPKAPK2 MAPKBP1 MARK1 MAX MB MBNL3 MBTD1 MCF2 MCFD2 MCM2 MCM3AP MCM5 MCOLN1 ME2 MED1 MED13 MED13L MED14 MED17 MED23 MED4 MED8 MED9 MEF2C MEGF8 MEPCE METTL8 MEX3D MGA MGAT3 MGAT4C MGST2 MIA2 MICA MICB MINDY1 MINDY2 MIS12 MIS18A MKRN2 MLF1 MLX MMP1 MMP19 MMP24 MMP28 MN1 MNAT1 MNDA MOAP1 MOCS1 MON1B MON2 MORC2 MORC3 MPC1 MPC2 MPHOSPH9 MPI MPRIP MPST MPV17 MR1 MRM3 MRPL20 MRPL42 MRPL44 MRPL49 MRPS33 MRPS34 MRPS7 MRTO4 MS4A2 MSH6 MSMO1 MSR1 MSRA MSX1 MT3 MTA2 MTCH2 MTCL2 MTDH MTERF4 MTHFD1 MTHFD2 MTHFD2L MTIF2 MTMR14 MTMR4 MTOR MTPAP MUC1 MXD1 MXRA5 MYBL1 MYBPH MYCBP2 MYD88 MYH7B MYL6 MYLIP MYO16 MYO9A MYOM1 MZF1 N4BP2L2 N4BP3 NAA15 NAA50 NAAA NACAD NADK NAGLU NAP1L1 NAP1L2 NAP1L4 NAV3 NBN NCAN NCAPG2 NCAPH NCBP2 NCOA6 NCSTN NDC1 NDUFA1 NDUFA3 NDUFA6 NDUFAB1 NDUFB1 NDUFB3 NDUFC1 NDUFS2 NEB NECAB2 NECAP2 NECTIN1 NECTIN3 NELFCD NEURL1 NEUROD2 NEUROD6 NF2 NFAT5 NFATC3 NFATC4 NFE2L2 NFE2L3 NFIX NFS1 NFYA NFYC NGDN NGF NID2 NIF3L1 NINJ2 NIP7 NIPA2 NIPSNAP1 NIPSNAP3B NLGN3 NLGN4Y NLRP2 NLRP3 NLRX1 NME5 NME7 NMI NOC3L NOL12 NOL9 NOLC1 NOP16 NOP56 NOTCH1 NOTCH3 NOTCH4 NOVA1 NOVA2 NPC2 NPHP4 NPIPB3 NPM1 NPR3 NPTN NR1H2 NR1H3 NR2C1 NR2C2 NR2E1 NR4A1 NR4A2 NR6A1 NRBF2 NRDE2 NRIP1 NRIP2 NSA2 NSD3 NSF NSL1 NSMF NT5M NTF3 NTRK2 NTSR2 NUAK1 NUCB1 NUCKS1 NUDT1 NUDT3 NUDT9 NUMB NUP107 NUP188 NUP205 NUP58 NUP62 NUP85 NXPH4 NXT1 OAT OCA2 OCEL1 OFD1 OIP5 OLAH OLFML2A OPRL1 OR10H3 OR12D2 OR12D3 ORAI2 ORC1 ORC6 ORM1 OS9 OSER1 OTUB1 OXSR1 OXTR P2RX7 P2RY1 P2RY10 P4HB P4HTM PACC1 PACS1 PACS2 PAFAH1B1 PAFAH2 PAK4 PAK5 PALM PAPPA PARD6A PARG PARK7 PARP2 PARP3 PARP6 PARVA PATZ1 PAX8 PBK PBXIP1 PCBD1 PCBP1 PCCB PCDHGC3 PCK1 PCM1 PCOLCE2 PCP4 PCSK1 PCYOX1L PDCD6IP PDE10A PDE1B PDE4B PDE4D PDE5A PDE6B PDE7B PDE8A PDE9A PDGFA PDIA2 PDLIM3 PDZD7 PEBP1 PECR PEG3 PEMT PER1 PEX11A PEX11B PEX5L PFDN2 PFKFB1 PFKP PGAP3 PGD PGF PGGHG PGM1 PGM5 PGPEP1 PGRMC1 PHC3 PHF1 PHF10 PHF21A PHF7 PHGDH PHIP PHKB PHKG2 PHLDA3 PHLPP2 PHTF2 PHYHIP PIBF1 PIGH PIK3C2G PIK3CB PIK3R1 PIP4K2B PIP4K2C PIP5K1A PISD PITPNM1 PKN1 PKNOX2 PKP3 PLA2G12A PLA2G15 PLA2G4C PLA2G6 PLA2G7 PLA2R1 PLAAT3 PLAAT4 PLAC8 PLAT PLCB3 PLCE1 PLCH2 PLCL1 PLD2 PLEKHA2 PLEKHB1 PLK2 PLLP PLOD2 PLPBP PLPP3 PLPPR2 PLPPR4 PLS1 PLS3 PLXNC1 PLXND1 PMF1 PMPCA PMVK PNKP PNN PNRC1 POGK POLA1 POLA2 POLD2 POLE2 POLL POLR1C POLR1E POLR3E POMGNT1 POMP POMT1 POP5 POSTN POU3F3 PPA2 PPARA PPARG PPAT PPCS PPFIA2 PPFIA3 PPFIA4 PPIH PPM1E PPM1G PPME1 PPOX PPP1CA PPP1R11 PPP1R13B PPP1R13L PPP1R14B PPP1R16B PPP1R1A PPP1R2 PPP1R37 PPP1R3A PPP1R8 PPP1R9A PPP2CA PPP2R1A PPP2R3C PPP3CA PPP3CB PRAMEF10 PRDM2 PRDX1 PREP PRKAG2 PRKCH PRKCQ PRKDC PRKG1 PRKN PRKX PRMT2 PRMT5 PRMT7 PRNP PRODH PROS1 PRPF18 PRPF4 PRPF40A PRPH2 PRR15L PRR36 PRR7 PRRC2C PRSS16 PRSS21 PRSS23 PRUNE1 PSAP PSAT1 PSEN1 PSEN2 PSMA3 PSMB3 PSMC1 PSMC4 PSMF1 PSTPIP2 PTBP1 PTBP2 PTCH2 PTDSS1 PTGDR PTGER3 PTGER4 PTGIR PTGS1 PTGS2 PTH1R PTK2 PTK2B PTP4A1 PTP4A2 PTPN4 PTPN7 PTPN9 PTPRA PTPRCAP PTPRG PTPRK PTPRR PTPRZ1 PTS PTTG1 PUM1 PUS3 PWP2 PXMP2 PYCARD PYCR1 QDPR QTGAL R3HCC1 RAB11B RAB11FIP1 RAB11FIP2 RAB15 RAB1A RAB21 RAB27B RAB28 RAB2A RAB33A RAB33B RAB38 RAB3A RAB3GAP2 RAB40B RAB4B RAB5IF RAB6B RABGAP1 RABIF RAC1 RACGAP1 RAD21 RAD51AP1 RAD54L RALGAPB RAN RANBP1 RANBP2 RANBP3 RAPGEF3 RAPGEF4 RARA RARG RARS1 RASA1 RASGRP3 RASL12 RB1 RBBP4 RBBP5 RBBP7 RBM14 RBM15 RBM15B RBM23 RBM28 RBM3 RBM41 RBM8A RBMS2 RBMS3 RBMX RBMX2 RCBTB2 RDH11 REEP4 REM1 RER1 RERGL REV3L RFTN1 RFX3 RFXANK RGS11 RGS12 RGS14 RGS16 RHCE RHEB RHOBTB2 RIBC2 RIC3 RIC8A RIF1 RIGI RIMS1 RIMS3 RIN1 RING1 RIOK2 RIPOR1 RIPOR2 RIT1 RIT2 RITA1 RLIG1 RMC1 RMDN1 RMDN3 RMND1 RNASEH1 RND2 RNF114 RNF121 RNF14 RNF187 RNF2 RNF208 RNF25 RNF43 RNF44 RNF6 RNFT2 RNPS1 ROCK2 RPA1 RPA2 RPA3 RPA4 RPE RPF1 RPIA RPL10A RPL11 RPL13 RPL17 RPL19 RPL23A RPL24 RPL26L1 RPL29 RPL31 RPL35 RPL35A RPL36 RPL36AL RPL37 RPL37A RPL39L RPL41 RPL6 RPL7 RPP40 RPRM RPS12 RPS13 RPS15A RPS23 RPS27 RPS3A RPS6KA1 RPS6KA4 RPS8 RPUSD2 RRAD RRAGB RRM1 RRP8 RRS1 RSAD1 RSF1 RSL24D1 RSRC2 RSRP1 RTN3 RTRAF RUFY1 RUNDC3A RUNX2 RUSC2 RXRB RXRG RYK RYR2 RYR3 S100A11 S100A14 S100A2 S100B S100PBP S1PR5 SACS SAE1 SAFB2 SALL2 SAMD4A SAMD9 SAMM50 SAP30 SARAF SAT1 SAYSD1 SBNO2 SCAMP3 SCAMP5 SCAP SCARB1 SCMH1 SCML2 SCN1B SCN4A SCRN1 SCRN3 SCYL2 SDAD1 SDC2 SDF4 SDHAF1 SDHB SDHC SDR39U1 SDS SEC11A SEC14L5 SEC23IP SEC24C SEC61A1 SECTM1 SEH1L SELE SELENBP1 SELENOT SELL SEMA4A SEMA4C SEMA6B SENP3 SENP6 SEPHS1 SERF2 SERGEF SERINC1 SERP1 SERPINB1 SERPINB5 SERPINB6 SERPINE2 SERPINI1 SERTAD3 SESN1 SET SETDB1 SF3A3 SFN SFPQ SFXN1 SGCA SGCG SGPL1 SGPP1 SH2D3A SH2D4A SH3GLB1 SH3TC2 SHC1 SHCBP1 SHFL SHLD2 SHMT2 SIDT1 SIGIRR SIKE1 SIN3B SIRT1 SIRT3 SIRT4 SIVA1 SKAP2 SKIC3 SLC11A2 SLC12A5 SLC12A8 SLC14A1 SLC16A2 SLC17A5 SLC19A2 SLC1A2 SLC24A2 SLC25A13 SLC25A23 SLC25A4 SLC26A6 SLC27A6 SLC29A1 SLC2A11 SLC2A3 SLC2A6 SLC31A2 SLC33A1 SLC34A2 SLC35A1 SLC35B1 SLC35D2 SLC35H1 SLC37A1 SLC37A4 SLC38A7 SLC39A6 SLC3A2 SLC4A3 SLC4A4 SLC61A1 SLC67A2 SLC68A1 SLC6A12 SLC6A16 SLC6A9 SLC7A10 SLC7A11 SLC8A2 SLC8B1 SLC9A1 SLC9A2 SLC9D1 SLCO1A2 SLIRP SLIT2 SLIT3 SMAGP SMAP1 SMARCA4 SMARCC1 SMARCD2 SMARCE1 SMCO4 SMS SMU1 SMYD2 SNAP25 SNAPC1 SNAPC2 SNAPC4 SNCB SND1 SNED1 SNF8 SNPH SNRNP200 SNRPA1 SNRPC SNRPD1 SNRPD3 SNRPF SNRPG SNU13 SNW1 SNX11 SNX17 SNX27 SOAT1 SOCS2 SOD1 SOD2 SORBS1 SORBS3 SORCS3 SORD SOSTDC1 SOX13 SOX18 SOX2 SP2 SPAG5 SPAG7 SPAG9 SPARC SPARCL1 SPATA2 SPATA20 SPATA7 SPG11 SPI1 SPIDR SPOCK3 SPP1 SPTBN5 SPTLC2 SQLE SRGAP3 SRM SRP54 SRP72 SRPRB SRR SRRM1 SRRT SRSF11 SRSF3 SRSF5 SRSF6 SRSF7 SSBP2 SSRP1 SST ST14 ST3GAL5 ST6GAL1 ST7 ST8SIA3 ST8SIA5 STAB1 STAP2 STARD7 STEAP1 STIMATE STK25 STRN STS STX10 STX3 STX4 STXBP1 STXBP3 STXBP6 SUB1 SUCLG2 SUGCT SULF1 SULT1A2 SULT1B1 SULT4A1 SUN1 SUPT16H SUPT7L SUSD4 SUSD6 SUV39H1 SUV39H2 SV2A SVEP1 SVIL SWAP70 SYBU SYK SYN1 SYNCRIP SYNE1 SYNE2 SYNGR1 SYNJ1 SYNPO SYNRG SYP SYT11 SZRD1 TAF1A TAF5L TAF6 TAGLN2 TANC2 TANK TAOK3 TARBP2 TATDN2 TAX1BP1 TBC1D1 TBC1D15 TBC1D17 TBC1D19 TBC1D2 TBC1D31 TBC1D5 TBC1D9B TBCD TBL3 TBP TBX2 TBX5 TBXA2R TBXAS1 TCEAL2 TCEAL9 TCERG1 TCF7L1 TCN1 TCTA TDRKH TECPR2 TELO2 TEP1 TERF1 TERF2IP TES TESC TESK1 TESK2 TEX10 TEX264 TFAM TFB1M TFB2M TFDP2 TFE3 TFPI TGDS TGFBR2 TGFBR3 THAP7 THBS2 THNSL1 THNSL2 THOC2 THOC5 THOC7 THOP1 TIAM1 TIGAR TIMM10 TIMM13 TIMM17A TIMM17B TIMM22 TIMM23 TIMM50 TIMM8B TIPIN TLE5 TLK1 TLN2 TM6SF1 TMA16 TMBIM6 TMCC1 TMCO1 TMED1 TMEM123 TMEM127 TMEM131 TMEM184B TMEM184C TMEM187 TMEM204 TMEM230 TMEM243 TMEM248 TMEM258 TMEM33 TMEM35A TMEM39B TMEM40 TMEM41B TMEM50B TMEM53 TMEM59 TMEM63A TMEM8B TMEM9B TMLHE TMOD1 TMOD2 TMOD3 TMPRSS4 TMT1A TMUB2 TMX4 TNC TNFAIP2 TNFRSF10B TNFRSF1A TNFRSF4 TNFSF14 TNFSF9 TNKS2 TNNI3 TNNI3K TNNT3 TNPO1 TNPO2 TNRC6B TNXB TOMM20 TOMM34 TOP2B TOP3B TP73 TPD52L1 TPD52L2 TRA2B TRAF2 TRAF3IP3 TRAFD1 TRAK2 TRAPPC4 TRAPPC9 TREM2 TRHDE TRIAP1 TRIB2 TRIM13 TRIM2 TRIM23 TRIM26 TRIM3 TRIM31 TRIM33 TRIM45 TRIP12 TRIP4 TRIT1 TRMT2B TRMT61A TRPC4 TRPC6 TRPM1 TRPM2 TRPM3 TRPS1 TSC22D3 TSEN2 TSEN34 TSFM TSKS TSKU TSNAX TSNAXIP1 TSPAN14 TSPAN15 TSPAN2 TSPAN3 TSPAN6 TSPAN9 TSPYL4 TSR1 TSR3 TTC22 TTC23 TTI2 TTLL3 TTLL7 TUBA1B TUBA4A TUBB TUBB4B TUBG1 TWF1 TXNDC15 TXNIP TXNL1 TXNL4A TXNRD1 TYR UAP1 UBAP1 UBAP2 UBE2C UBE2E1 UBE2K UBE2S UBE2Z UBFD1 UBIAD1 UBL3 UBQLN2 UBR2 UBTD1 UCHL5 UCK2 UCP2 UGT8 ULK1 UMPS UNC119B UNC13A UNC5C UPF1 UPF2 UPP1 UQCR10 UQCRC1 UQCRC2 USB1 USF2 USP1 USP10 USP16 USP21 USP22 USP25 USP34 USP39 USP47 USP48 USP49 USP7 USP9X USPL1 UTP14A UTP3 UVRAG VAC14 VAMP3 VAPB VARS1 VCAN VCP VCPIP1 VCPKMT VDAC1 VGF VHL VIPR1 VPS11 VPS33A VPS33B VPS41 VPS4B VPS9D1 VTN WAC WAS WASF3 WASHC3 WASHC5 WDR12 WDR13 WDR3 WDR33 WDR4 WDR43 WDR47 WDR6 WDR7 WDR82 WDTC1 WFS1 WIF1 WIPF1 WIPF2 WNT11 WNT4 WNT5B WRAP73 WSB2 WT1 WWC1 WWTR1 XAF1 XBP1 XPO1 XPO6 XPO7 XRCC4 XYLT2 YAF2 YARS1 YARS2 YBX1 YIPF2 YJU2B YOD1 YPEL5 YTHDF1 YTHDF2 YTHDF3 YWHAE YWHAH YWHAZ YY1 ZBED2 ZBTB3 ZBTB33 ZBTB38 ZBTB44 ZC3H11A ZC3H12A ZC3H13 ZCCHC24 ZDHHC13 ZDHHC3 ZDHHC4 ZDHHC6 ZER1 ZFAND1 ZFHX2 ZFP30 ZFPM2 ZFR2 ZFX ZFYVE26 ZHX2 ZKSCAN7 ZMAT4 ZMPSTE24 ZMYM1 ZMYM4 ZNF132 ZNF165 ZNF180 ZNF202 ZNF219 ZNF224 ZNF225 ZNF226 ZNF232 ZNF253 ZNF264 ZNF268 ZNF304 ZNF318 ZNF331 ZNF335 ZNF33B ZNF354A ZNF365 ZNF385D ZNF391 ZNF394 ZNF426 ZNF44 ZNF440 ZNF45 ZNF451 ZNF473 ZNF500 ZNF506 ZNF510 ZNF544 ZNF550 ZNF557 ZNF576 ZNF589 ZNF654 ZNF667 ZNF669 ZNF74 ZNF75D ZNF76 ZNF768 ZNF862 ZNHIT1 ZNRD2 ZSCAN18 ZSCAN32 ZXDC
